Source: Rummagene, which extracts columns of genes from supplementary tables. Genes are given as human symbols even where the study used another organism, and not in the table's order.

Genes (49): ACO1 ACTN1 ADH5 ALDH6A1 ANP32A AP2B1 APOE ASL ATP6V1E1 CASK CCDC91 CLASP1 CMBL COPS6 CPNE3 CRKL CTBP1 CYCS DCPH1 DYNC1I1 DYNLL2 EEF2 FABP5 FAH GAD1 GSTM2 GSTP1 KIF1A MAP7D1 NAP1L1 OXCT1 PGM3 PHYHIPL PITPNB PPA2 PPP5C PSMB4 PSMC3 PSMC4 PSMD2 PTPA RAB1B RAB3A RPS6KA2 SRI STMN1 TUBB2A UBE2O USP14
Column: v1.xml-Table_1-Gene

Paper: PMC11775667
